Paper: PMC12492380 (part 2 of 2)
Source: Rummagene, which extracts columns of genes from supplementary tables. Genes are given as human symbols even where the study used another organism, and not in the table's order.

Column: ijmsv22p4085s2.xlsx-Table_S11-Unnamed_1
Genes (757): PLLP MRPL33 MVP STX1B TRIM29 IL18 ANXA3 LCN1 BIK MPV17L SERPINE2 PRR22 TUBAL3 ACSM2A DDIT4 PAEP GNAT1 MYO15B MLLT11 PLIN1 OAS1 PLCD3 SPRY4 S100A16 MUC3A COTL1 TNN CERS4 NKPD1 SORBS2 LAMB3 SYNE3 NFATC4 TRIB3 ALPG PREX1 FBLIM1 RELN DUSP4 CD14 IFNLR1 TIMP1 MTCL1 NR1I3 SAT1 GDPD5 KANK1 CYP7A1 TXNDC5 KLB GPC6 TENT5B CKMT1B TIMP2 CLDN1 KREMEN1 BGN NES ACSM3 FADS3 SRXN1 SP6 SLC17A2 ORAI2 KANK4 SERPINA6 TMEM8B MTHFD2 ARRB1 SIAH2 ANKRD34A DLX1 SLC39A5 TMC8 A1BG TAT SPATA25 SMO ARAP3 MPP3 IMPDH1 AXL PNCK CRABP2 SLC2A1 LIN54 PHLDA2 RRP36 CDKN1A MTTP SFN BCAS1 PLA2G2C SOX4 SLC4A11 XPOT PDE9A ZFHX3 C8B HEG1 FIBCD1 TNNT3 P2RX5 LIMK1 REEP5 RDH16 IL1RAP IFI27L2 DGKG CHRD SPEG ITGA5 PAN2 CDA PCSK5 SLC7A10 SHISA4 PHYHIPL GPSM3 HSPB8 C1R CLDN14 SLC6A6 ENTPD8 C5 CPNE5 SCN1A PTAFR TOX3 SCML2 SFRP4 MYO1A CATSPER1 CDR2L NDRG4 ABCG8 CHAC1 ALDH6A1 ZNF395 KCNMB3 ARHGDIG NYNRIN PCOLCE PHKA2 KLK6 EPS8L3 L1CAM TNNI3 PRF1 FAM20C RNF144A CD3D DYSF KCNJ11 CREB3L3 ADM2 TRPV3 SERTAD1 LGALS1 SARS2 CTDSP2 CFAP57 CARD11 SERPINA3 MST1 CFAP100 FAM20A PAH DNM1 EGLN3 ONECUT1 INO80C PBX3 BRICD5 SCN1B CYP21A2 HNF4G ARHGAP23 CPNE7 LIPC SDCBP2 KLF15 NCOA2 LAMTOR5 ZAP70 FHL2 NADK2 CRLS1 AGXT CHD5 LEAP2 CYP51A1 MTMR11 RNF169 KRT15 LIF SLC6A9 TFPI2 MTSS1 TXNDC12 PDLIM7 LCAT RARG SCARA3 TLDC2 ELF5 G6PC1 ZCCHC2 ACSM5 PLB1 A1CF PCDH1 CYP2B6 NUAK1 SLAIN1 LAPTM5 SVIL STC2 DDIT3 RHOD FGG OR2I1 ONECUT2 SPP1 IRS1 ADH1B FOXN3 TIE1 LGALS3 SGPP1 PITPNC1 CLTB FOXO3 TMEM40 C2 HDAC5 REG3A KCNC4 SEC61B ACP5 EGFL7 CASP1 TMEM86B ALDH1L1 PGC DBN1 PALMD DMKN METRNL S100A6 ITFG2 MYEOV RIPPLY3 SKI ALB MMP11 CHAF1B SERPINF2 SIRAL2 ZNF114 SLPI TMEM125 MEP1A NR2F1 CEMIP CD109 ZBED3 VTN SPTLC3 ADH1A ZC3H8 CALY RAC2 NXPH3 LOXL4 CA4 ASB2 H2BC11 GPR3 FGL1 NOS3 R3HDM2 ITIH4 LAIR2 SPRED3 CRTC3 PCK1 S100A3 CYP39A1 GNMT GREB1 HAS3 ITIH5 CDKN2B HADH SLCO5A1 CCN2 ATP7B HAL AOC3 SECTM1 TMCO6 LCK INPP5J MFSD2A BACE2 MEMO1 SH2D3A KLF7 CDO1 CDC42EP5 MIXL1 ADAMTSL5 PROCR C1QTNF1 TAGLN2 TUBB6 SLC35E4 CLDN4 REXO2 PARD3B SV2A TMEM59L ZFX UGT1A9 INPP1 IYD HR NR3C1 DEFB1 MICAL1 GBX2 RAVER2 YPEL2 SLC26A9 SLC39A14 ODAD1 KLF9 HOMER2 TUBB2A SCN9A RAPGEF3 VEGFA EGR1 IL11 CCDC9B UGT2B4 POMP MYO1F C1S FAT4 GUCA2A CALHM2 ALPL MAG INHBB TLE1 CYTH4 S1PR4 NPTXR CCL26 S100A13 AHNAK2 COX7A2 CDKN2A ATP2B4 ADAM9 PLA2G2A AP1S3 C1orf116 SPATA12 ZNF16 APOA5 CD4 SERPINA11 NABP1 C4B CYP19A1 RENBP ANXA2R NFATC2 F12 TINAG C4A GPS2 SOCS3 DDT HCN2 BCAM FXYD5 SLC1A4 CAPN2 GEMIN7 BHMT TFF1 AASS TUBA1A ITGA10 ESAM RND2 IDS NFIL3 ULK4 MSLN AGR2 CAVIN1 SLC30A10 S100A4 SLC22A7 ITIH1 NR1H4 RASA3 APOL1 UBXN10 FABP1 TAFA5 CEBPG PFKFB3 SH2D5 CACNA2D4 CASKIN1 PABPC1L ATP5MC1 KRT37 FGA LYPD3 ANGPTL8 ZNF331 SPOCK2 TUBB2B DAPK1 HUNK EPO TMPRSS2 TTR SPNS3 ECM1 CYP8B1 TMEM79 KIF17 PDZK1 CLU PRSS56 RHOC SLC13A5 S100A10 EMP3 ADAMTS16 GOLGA8B DUSP5 EEF1A2 IGFBP1 MSX1 ASPHD1 SLC25A33 SLC4A3 MISP TSPAN10 TM4SF4 CXCL2 ABRACL TNFRSF1B ADH4 JDP2 HPR TSC22D3 FRMD5 ZG16 CD52 PLPP2 CASS4 PCYT1B MYCL PTP4A1 SLC22A9 RAMP1 AJUBA AKR1D1 DEPP1 TIMM8B CXCL3 ZC3H12D ADAMTS7 HOXD1 SYSRN LRRC8D PGLYRP2 TCEA3 PKMYT1 LGALS2 SH3RF1 TESK2 APOC3 KLF3 GPRC5A SNCG SLC12A8 ITGBL1 TFR2 FBN3 NPAS1 SNAI1 PKM COLGALT2 NCS1 HP MED13L C12orf75 CES3 WIPI1 FOSL1 SLC7A2 CD79A TNFSF9 VSIR LTBP1 CYP2S1 ASCL5 CROCC2 KCNE3 SIK2 CD163L1 TTC39A ITIH3 ATF3 TNNT1 ITGA2 PPP1R1B SLCO4C1 TMSB10 NR1D1 SYTL2 FLNA CCNB1IP1 SMPDL3B KCNF1 CD9 SEC14L6 CDH1 CSF3R TET3 ADH6 BMF GAS2 SLC6A4 CABLES2 TMEM255B CYP4F12 GTF3C6 NPIPA1 BIN1 CXCL1 EVA1C PCSK9 HOXD4 NTSR1 MAGEC1 HK1 NPNT CTXN1 PPP1R1A KRT80 KRT23 DBH KRTAP3-1 COL5A1 GFRA3 CLIC1 TNS4 EFHD1 LFNG GCK FRAT1 INHBE NLGN2 BCL6 RBX1 ENPP3 NGFR SAMD11 C8A EFNA1 TET1 SLA2 F7 CRLF1 HS3ST3B1 MDM4 HSPA1B KDM6B ADCY9 COL6A2 PIM1 EMX1 GADD45B PRKAB2 TSPAN1 MPC1 PPM1L ANK1 SLC38A3 COL9A3 SLC13A3 SLC25A12 CDH16 APOH PDCD1 THRB RPP25 LCN2 BSN PRELID3A BATF TF RPS27L PFKP TUBA4A IL1R1 ASB4 S100A14 RBPMS2 CHST6 SLC29A4 MUC5AC PNPLA3 NUDT3 POLE4 GRIN1 LY6D IL1RN PERCC1 PDE4D TTC9 DNAH3 GIP RRAS ZFP69B TIMP3 ID3 BLACAT1 C6orf132 PTPRH TRIM50 SELENOK PAGE1 MATN3 AQP3 LSP1 CRYBG2 ABCC6 ARHGAP40 MYBPHL S100A2 CSDC2 MAT1A ELAPOR1 CORO2B HSPA1A AGTR1 SERPING1 PRR33 CYP3A7 DKK4 SH3BGRL3 ZG16B HES2 PDPK1 SDC3 JPT1 MDFI RAB3B FLT4 ITPR3 CA5A OBP2A HPX KRT19 GLRX ZCCHC14 NFKBIZ GFUS DYDC2 KNG1 TMEM92 P2RX7 SQOR MAPK11 PAX6 TEF SH2B3 SDR39U1 BEAN1 GMFG SLC2A9 MASP1 HAMP DHCR24 SERPINC1 BTG1 PEG10 GDF7 MLXIPL GRHL1 RBP1 GLUD1 PNP GGT5 LDLR PHYH APBB1 FETUB TGFB1I1 FGB NFATC1 ACSM2B CPA5 CIDEC STAC3 ADAMTSL4 PAQR9 CD81 TTC1 LRIG3 PFDN6 EDN1 UGT1A3 GRAP TNFRSF11A TBL1X B3GNT3 EHD4 OSBPL10 AZGP1 GAS6 IGFBP6 IGFBP7 TSPAN17 CPT1C FAM3B INHA HSD11B2 AREG C2orf72 SEC14L4 MUC13 GPAM FUT1 GOLGA8A MBL2 NEURL3 VCAN KLF11 NBPF11 CELSR1 DLX2 ENO3 S100A11
